Paper: PMC11796052
Source: Rummagene, which extracts columns of genes from supplementary tables. Genes are given as human symbols even where the study used another organism, and not in the table's order.

Column: 12967_2025_6150_MOESM3_ESM.xlsx-Table_S3-Table_S3_Gene_list_of_atrophic_gastritis_susceptible_gene
Genes (152): ABO, ADH7, AICDA, AIRE, ALDH2, ARRDC4, ATP12A, ATP4A, ATP4B, ATP6V0B, ATP6V1F, ATP6V1G1, BCL2, CARD8, CAT, CCK, CCKBR, CCNC, CCT3, CD79A, CDH1, CDX1, CDX2, CHGA, CHGB, CLCF1, CLDN18, CTHRC1, CTSW, CXCL8, DAP3, DLK1, DNAH8, EGFR, ELP1, EPHA2, FGF20, FOXA3, FOXJ1, FTH1, FTL, FUBP1, GAB1, GAST, GHRL, GHSR, GJB1, GKN1, GKN2, GRP, GSTP1, GUCA2B, HBEGF, HDC, HLA-DQA1, HLA-DQA2, HRH2, HSPA1L, HSPB7, HSPD1, IER3, IL1B, IL1RN, INS, LGR5, LIPF, LTA, MAP3K7, MBOAT4, MEN1, MET, MGST1, MLN, MMD, MUC1, MUC2, MUC5B, MUC6, NAGS, NDUFS5, NDUFV2, NFATC3, NFKB2, NLRX1, NOCT, NOD1, NOXO1, NRAS, NUDT10, ODC1, OR10T2, OR5K1, OR6C1, ORM1, PAM, PCNA, PDCD6IP, PEX10, PGA3, PGA4, PGC, PIWIL1, PLCE1, POLR1G, POMP, PPP1R13L, PPY, PRAMEF10, PRKCH, PSCA, PSME1, PTGS2, PTPN11, PTPN3, RAB23, RER1, RFC2, RIOX2, RNF7, RPS12, RUNX3, RYK, SAMD11, SHH, SMOX, SOD2, SPN, SPRY4, SPTAN1, SRC, SST, STAT3, SYP, TAB1, TCEA1, TEAD1, TFF1, TFF2, TFF3, THBS4, TLR2, TLR4, TLR5, TNF, TP53, TP53I3, TRAPPC2L, TUBGCP4, UBIAD1, UFM1, XRCC1, YAP1
